Paper: PMC5929513
Source: Rummagene, which extracts columns of genes from supplementary tables. Genes are given as human symbols even where the study used another organism, and not in the table's order.

Column: pone.0196352.s013.docx-0-Gene
Caption: TNF and increased IL10 mRNA in newborn and adult blood (Fig 5a, S5 and **S6**)  Effects of combination treatment vs PTX alone on TLR- and/or inflammasome-induced mRNA expression in newborn and adult blood.(DOCX)  Click here for additional data file
Genes (14): NFKBIA, IRF3, TNF, NFKB1, IL10, IL1B, IL6, TLR8, CASP1, TLR4, DUSP1, TLR7, IRF7, RELA

Column: pone.0196352.s012.docx-0-Gene
Caption: and/or inflammasome-induced TNF and increased IL10 mRNA in newborn and adult blood (Fig 5a, **S5**)  Effects of PTX, DEX and AZI on TLR- and/or inflammasome-induced mRNA expression in newborn and adult blood.(DOCX)  Click here for additional data file
Genes (13): TLR4, TLR7, IL10, IL6, NFKBIA, RELA, IRF7, TNF, DUSP1, IL1B, NFKB1, TLR8, IRF3
